Paper: PMC11096325
Gene lists read by software from the paper's tables and supplementary files (Rummagene). Names were converted to human gene symbols, whatever the organism studied; row order is not kept.

Column: 42003_2024_6261_MOESM3_ESM.xlsx-Fig6-Unnamed_0
Genes (72): AGA ARSA ARSB ARSK ASAH1 B3GLCT CLN5 CPQ CPVL CREG1 CST3 CSTA CSTB CTBS CTSA CTSB CTSC CTSF CTSH CTSL CTSS CTSZ DNASE2 DPP7 EPDR1 ERAP1 FKBP10 FUCA1 FUCA2 GAA GALNS GGH GLA GLB1 GNS GRN GUSB HEXA HEXB HSPA13 IDS IDUA IL4I1 LGMN LIPA MAN2B1 MAN2B2 MANBA NAGA NAGLU NEU1 NPC2 NUBPL PLBD2 PLOD1 PLOD2 PLOD3 POFUT1 POFUT2 POGLUT3 PPT2 PRCP PSAP RNASET2 RTN4IP1 SCPEP1 SERPINB8 SGSH SIAE SMPD1 SMPDL3A SUMF2
